Paper: PMC8344923
Source: Rummagene, which extracts columns of genes from supplementary tables. Genes are given as human symbols even where the study used another organism, and not in the table's order.

Column: v1.xml-Table_2-Gene; v1.xml-Table_2-Gene_Symbol
Genes (23): MMP8, MMP15, MMP1, TIMP3, MMP24, MMP3, TIMP1, MMP12, MMP19, TIMP2, TIMP4, MMP11, MMP17, MMP13, MMP28, MMP14, MMP16, MMP20, MMP2, MMP27, MMP9, MMP25, MMP7
